Gene lists read by software from the paper's tables and supplementary files (Rummagene). Names were converted to human gene symbols, whatever the organism studied; row order is not kept.

Genes (77): BCL6, CASK, CBL, CCND1, CDK6, CDK8, CDKN2A, CNBP, CREB1, CREB5, EEF2, EIF3B, EIF4G1, EIF5, EIF5B, GABPB1, GSK3A, GSK3B, GTF2IRD1, HDAC1, JUN, KIDINS220, KIF11, KLF3, MAP2K5, MAP3K4, MAPK9, MARK2, MARK3, MCM6, MINK1, NBN, NR2C2, NUAK2, PABPC4, PDPK1, PDXK, PELO, PFKM, PINK1, POLR2H, PPP1R10, PROX1, PRPS1, PTK2, RAN, REST, RFC4, ROCK1, RPA2, RPL10A, RPL13, RPL14, RPL18, RPL23A, RPL32, RPL35, RPL36, RPL4, RPL5, RPL7, RPL7A, RPLP0, RPS11, RPS16, RPS6, RUNX1, SUPT5H, SUPT6H, TBK1, TFE3, TRIM28, TRPM6, TSSK6, TTBK2, YY1, ZEB1
Column: NIHMS845086-supplement-supp_tableS2.xlsx-UltramiR-Gene

Paper: PMC5416823
